Paper: PMC6746954
Gene lists read by software from the paper's tables and supplementary files (Rummagene). Names were converted to human gene symbols, whatever the organism studied; row order is not kept.

Column: 41598_2019_49775_MOESM1_ESM.docx-1-ACVR1B
Caption: of the 93 most commonly mutated genes in human breast cancer samples (Supplementary Table **S2**)  Supplementary information
Genes (19): CDH1 APC BMPR1A CDK4 BRCA2 BARD1 AKT1 ATR AXIN2 BRIP1 AR CCND1 BAP1 CDK6 CBFB BRCA1 ATM BLM CASP8

Column: 41598_2019_49775_MOESM1_ESM.docx-1-CDKN2A
Caption: of the 93 most commonly mutated genes in human breast cancer samples (Supplementary Table **S2**)  Supplementary information
Genes (19): ERBB2 EGFR ERCC4 EXOC2 FGFR2 ERBB3 EPCAM GATA3 FBXO32 FANCC FGFR1 ABRAXAS1 EP300 ESR1 CHEK2 CTNNB1 CSMD1 EXT2 DIRAS3

Column: 41598_2019_49775_MOESM1_ESM.docx-1-GEN1
Caption: of the 93 most commonly mutated genes in human breast cancer samples (Supplementary Table **S2**)  Supplementary information
Genes (19): MYC MUTYH MRE11 MEN1 MSH6 MED12 HOXB13 NBN MAP2K4 IRAK4 HERC1 MAP3K1 KRAS MLH1 MDM2 KMT2C MSH2 MUC16 ITCH

Column: 41598_2019_49775_MOESM1_ESM.docx-1-NCOR1
Caption: of the 93 most commonly mutated genes in human breast cancer samples (Supplementary Table **S2**)  Supplementary information
Genes (19): PALLD RB1 PBRM1 PMS2 RAD51 PPM1L PIK3R1 PALB2 RAD51D PIK3CA PMS1 PCGF2 PTGFR NF1 SMAD4 PTEN RAD51C RET RAD50

Column: 41598_2019_49775_MOESM1_ESM.docx-1-SEPT9
Caption: of the 93 most commonly mutated genes in human breast cancer samples (Supplementary Table **S2**)  Supplementary information
Genes (12): VHL SYNE1 ZBED4 TRAF5 STK11 WEE1 SMAD4 XRCC2 SMARCA4 TGFB1 XRCC3 PCGF2
